Gene lists read by software from the paper's tables and supplementary files (Rummagene). Names were converted to human gene symbols, whatever the organism studied; row order is not kept.

Genes (11): HES1, ID1, PDX1, MAFA, ATF3, ID3, ID2, BMP2, INS, DDIT3, ID4
Column: ADBI-9-2400470-s001.docx-3-Gene_name

Genes (7): MAFA, ID2, INS, TBP, ID4, ID1, ID3
Column: ADBI-9-2400470-s001.docx-4-Gene_name

Paper: PMC11760635
